Source: Rummagene, which extracts columns of genes from supplementary tables. Genes are given as human symbols even where the study used another organism, and not in the table's order.

Genes (6): CD8A CD274 CD4 MYC PMS2 B2M
Column: v1.xml-Table_2-Unnamed_5

Paper: PMC6744974
